Paper: PMC5714202
Gene lists read by software from the paper's tables and supplementary files (Rummagene). Names were converted to human gene symbols, whatever the organism studied; row order is not kept.

Column: gkx808_supp.docx-3-Gene
Caption: Construction of plasmids used for yeast, insect, and human cell reporter assays (**Supplementary Tables S1 and S2**)  Click here for additional data file
Genes (27): DDX21, H1-0, AIF1L, ARL6IP1, NAA38, CMTM6, ATP5MC1, CYB5B, CCNH, HSPA8, ATP6V0E1, RPE, TIPIN, CLU, CEBPA, EIF4A3, HSPA9, CHCHD7, ATP6V0E2, UBE2C, TM2D3, EI24, TMSB4X, RPS27L, PHF23, GNG10, CHMP2B

Column: gkx808.nxml--Gene
Caption: identified a handful of genes whose ribosome density is conversely regulated by eIF5 and 5MP**1**  Ribosome density (RKPM) of genes controlled by eIF5 and 5MP1Increased by eIF5, decreased by 5MP1ARL6IP1UBE2CLSM8 (NIAA38)RPS27LRPS27L (uORF)GTF3AR3HCC1BAG1PTENDecreased by eIF5, increased by 5MP1CEBPAAIF1LDecreased by both eIF5 and 5MP1H1F0TMSB4XcMycDDX17
Genes (12): RPS27L, GTF3A, CEBPA, PTEN, DDX17, H1-0, AIF1L, R3HCC1, UBE2C, BAG1, TMSB4X, ARL6IP1
